Source: Rummagene, which extracts columns of genes from supplementary tables. Genes are given as human symbols even where the study used another organism, and not in the table's order.

Genes (73): RPL23, RPL6, RPS17, RPS23, RPL14, RPL32, RPS20, RPS13, RPS12, RPS3A, RPS5, RPL5, RPL7A, RPS21, RPL24, RPL13, RPS28, RPL30, RPL8, RPS27A, RPS15A, RPL3, RPS29, RPL27A, RPL18, RPS14, RPS15, RPLP0, RPL26, RPL38, RPL13A, RPL37, RPL34, RPL21, RPL10A, RPL37A, RPS3, RPL36, RPL10, RPS8, RPL9, RPL12, RPS16, RPL35A, RPL29, RPL15, RPS2, RPL23A, RPL7, RPL27, RPS4X, FAU, RPS10, RPL22, RPS24, RPL4, RPL18A, RPS7, RPS18, RPL17, RPS19, RPS6, RPS25, RPL31, RPSA, RPL19, RPS26, RPL11, RPL36A, RPS27, RPL35, RPS11, RPS9
Column: pone.0101561.s002.xlsx-Table_S1-Unnamed_1
Caption: percentage values in core fraction with standard deviations for each r-protein are presented in **Table S1**  The association of yeast r-proteins with rRNA at different LiCl concentrations as determined by quantitative mass spectrometry. The number of peptides identified for quantitation, average percentage values in core fraction with standard deviations for each r-protein are indicated.(XLSX)  Click here for additional data file

Paper: PMC4081664
